Paper: PMC5331709
Gene lists read by software from the paper's tables and supplementary files (Rummagene). Names were converted to human gene symbols, whatever the organism studied; row order is not kept.

Column: 12864_2017_Article_3601.nxml--Gene_symbol
Caption: Of the identified proteins in the HE group, **5**  Differentially expressed proteins in the placenta in the HE groupFUCA1HSD17B14MGLLFECHGALNSPAPSS2SCCCYP3A46TMX4Sec24BSEC22SEC11C
Genes (9): FECH, FUCA1, GALNS, HSD17B14, MGLL, PAPSS2, SEC11C, SERPINB3, TMX4
